Paper: PMC12119339
Gene lists read by software from the paper's tables and supplementary files (Rummagene). Names were converted to human gene symbols, whatever the organism studied; row order is not kept.

Column: 41586_2025_8844_MOESM4_ESM.xlsx-Supplementary_Table_S2-Unnamed_0
Genes (158): PROX2, NKX2-6, NEUROG2, OTP, KLF2, POU2F2, HIC1, TFEC, GATA4, RUNX2, SOX8, XBP1, MYBL2, RFX5, HOXA6, EVX1, MEIS3, TEAD4, FOXK1, TFAP2B, ATF2, MSX2, ATF4, GABPA, DLX2, FOXJ3, CREM, FOSB, GFI1, CUX2, LMX1B, FOXM1, MTF1, PAX2, E2F1, HES2, SP3, MEF2A, CEBPD, HES7, ELF2, FOXD2, IRF7, RFX2, TCF7L1, E2F7, SOX11, TBX20, ELF5, MEF2D, POU3F4, TBX6, LBX2, PAX5, ZGLP1, TFAP2C, CLOCK, HSF1, TCF4, POU4F2, ERG, RORA, ETV4, SOX14, ZBTB18, HOXC10, POU2F3, ELK1, MEF2C, TEF, ISL2, ELF1, HOXA2, RFX8, E2F4, HOXD8, NR1D2, GSC, ATF7, FOXP2, TCF7, TBX5, GCM1, NFE2, FOXO1, FLI1, ONECUT1, IRF8, TBX4, TCF3, GMEB2, ISX, MAFK, SOX3, SNAI1, ELK3, TFEB, MAFF, HOXA4, SP9, HOXB2, ZNF75A, HOXD4, EN2, ONECUT2, NRL, ETV5, SREBF2, PROX1, ELF3, FOXD3, NFKB2, SP8, RFX3, TEAD3, GSC2, SIX6, EVX2, ETV1, BACH1, PITX1, ZSCAN4, YY2, POU3F2, TP53, ETS1, ESR2, FOXO6, GATA3, KLF13, ZBED1, FOXA1, FOXC2, NKX6-1, FOXP1, ARNT, VSX2, POU3F1, TBXT, BACH2, VSX1, HOXB5, HOXD12, TBX2, TCF12, SNAI2, TBX21, NR2E3, CEBPE, USF1, CEBPB, NFATC1, TP63, CUX1, SCRT2, NEUROG1, ZBTB7B, TGIF2LX

Column: 41586_2025_8844_MOESM8_ESM.xlsx-Supplementary_Table_S6-Unnamed_1
Genes (81): ATF2, CUX1, MIXL1, HES5, HOXB7, IRF8, ELF4, EOMES, NKX2-4, TFAP4, LMX1A, NFATC4, FOXA2, CDX1, SOX3, MLX, JDP2, RFX5, EVX1, FOXB1, MYOG, ELK1, ELF1, CREB5, GLI2, ELK3, MNX1, MAFA, ATOH1, MSX1, GSX2, HOXD9, PAX7, FOXD2, ELF5, TCF7, PHOX2B, ATF3, HOXD10, FOXC2, TBX3, NHLH1, HOXA9, HOXA10, BHLHA15, MEIS2, FEV, HOXD13, BARHL1, PROX2, PRRX1, PAX2, TLX2, HOXC10, SRF, HOXC11, BHLHE22, ETV5, GATA5, TEAD4, PAX1, ESX1, CREM, OLIG3, PAX5, HOXB13, POU4F3, GLI3, RUNX3, EVX2, CREB1, DUXA, NEUROG2, BARHL2, OLIG2, TBX21, PBX1, CLOCK, HOXD12, GATA4, OTX1

Column: 41586_2025_8844_MOESM8_ESM.xlsx-Supplementary_Table_S6-Unnamed_2
Genes (33): TCF7L1, HOXA2, FOXD2, ETV1, TEAD4, TFEC, NKX2-6, CREM, ISX, TCF3, FLI1, RUNX2, CLOCK, HES7, EN2, VSX2, EVX1, TBX4, POU2F2, NFKB2, IRF8, IRF7, POU3F4, RFX3, FOXD3, HOXC10, ONECUT1, BACH2, OTP, TBX6, ELK1, GABPA, MEIS3
